Paper: PMC11253199
Gene lists read by software from the paper's tables and supplementary files (Rummagene). Names were converted to human gene symbols, whatever the organism studied; row order is not kept.

Column: fnagi-16-1391517.nxml-Table_1-Gene
Genes (13): CX3CR1 MSR1 INPP5D BACE1 CISH CSF1R APOE ABCA7 CR1 TREM2 CD33 NLRP3 CD36
